Gene lists read by software from the paper's tables and supplementary files (Rummagene). Names were converted to human gene symbols, whatever the organism studied; row order is not kept.

Genes (1919): IGF2BP1, ESRRG, GTF3C4, PFDN2, SCPEP1, MYH14, CDK1, ABCF3, PSMG1, ANAPC7, ARF4, HCFC1, YWHAB, ARHGAP4, CDK6, VPS37A, VAT1, B3GAT3, TPD52, LLGL1, AMOT, U2SURP, AQR, PAK4, ELMO2, BNIP1, KPNA2, LPXN, SLC7A5, SBF1, LPCAT4, USP15, ZC3HAV1, G6PD, NFKBIE, PIK3C2B, TP53BP2, NOP14, WDR70, HCLS1, LASP1, MADD, FMNL1, TDP2, VCPIP1, FER, MAGI1, ALG5, NT5C2, ATP6AP1, GLIPR2, TM9SF2, NUDT16L1, KIF11, STX7, ACAT2, PLCL2, EIF4G1, CLPTM1L, CSTF2, RBSN, NFATC2, SEC23B, HPRT1, EHBP1L1, CEP170, CCZ1, NPM1, RESF1, SND1, PGM1, RPA2, RAB6A, ATP6V0A1, TMEM109, LARS1, NEK1, CLINT1, ACACA, EPN1, CHUK, TM9SF4, SMC6, MYL6, PYGB, EEF1G, SF3A1, URB1, SEC16A, RBBP4, DTX1, STRAP, DDX18, PPP2R2A, LARP1, SNX6, IPO8, DHCR24, EHD1, PSMD5, PABPC1, CPSF3, DEF6, SUPT16H, TBCE, RNASEH2B, PRDX1, CCT5, BAZ1B, LSM14B, PRPF19, PRP4K, EFL1, CIT, LCP2, AP3D1, PPIG, GEMIN5, CARMIL2, GCLC, CAPN1, COPS3, SEC31A, CD2, HOOK3, BUB1B, RUSC2, DHX30, PRPF6, LIMD1, NUMBL, DNMT1, MPZL1, NUP133, PLEC, SLC7A1, CCDC88A, CPD, GAPDH, SNX3, SMARCB1, ANAPC1, ENDOD1, PRRC2C, CUTA, RHEB, METTL21A, TMSB4X, RAB11FIP1, ETNK1, INTS3, BRCC3, ITGB1, SHTN1, DCPH1, TBCD, SLC2A1, PSMA2, UNC13D, DHX15, NPLOC4, ERGIC3, CSRP1, NELFB, ANKS1A, PIKFYVE, NCKAP5L, EIF3J, DBN1, GPI, SPCS3, SLC20A1, SCAMP3, CYFIP2, TYMS, CHMP4B, SACM1L, UBE2V1, SLC12A4, TIAL1, ARHGEF7, FIP1L1, POGZ, TMPO, PUF60, ARPC2, MIS18A, HDAC1, LMNB1, TBC1D10A, RASA1, MIOS, PDLIM1, BCL11B, CNOT12, SLC30A7, COPB1, RNF214, UFD1, LEMD3, STAMBP, PIK3R4, GDI2, YIPF5, ABL2, TNPO2, MTHFD1, RAB5A, SMCHD1, FHIP2A, PAPSS1, ACBD3, DDX23, SEC22A, FANCD2, ALG9, KNL1, RPGR, PEBP1, SPCS1, TCOF1, TAPT1, MTDH, ADSS2, PTPN11, SYMPK, ANKRD28, ALDOA, TPX2, GGA1, AP2M1, PSMB2, NUDT5, BPNT2, ADRM1, ABCF2, SELENOF, RUFY1, FYB1, RPL11, NUMA1, CCDC117, MYH9, METTL16, PPM1G, AP1M1, HTATSF1, CUL2, KNTC1, LNPK, BICD1, WDR3, VCP, DDX39B, EEF2, SNRPE, EPB41L1, INCENP, UTP20, EDC4, MACF1, RTN4, NUP42, MAN1A2, ATP5F1C, CAMK2A, FOXK1, AKAP8, SURF4, MARF1, USP14, UBAP2, RPL9, GPN1, CAMK4, ERBIN, PSMD8, DIS3, RPS27, COPZ1, KIF23, SNRNP40, BRI3BP, COPB2, STK26, MGAT2, PPP1R12A, STARD3, APPL1, FLOT1, USP42, DERL2, DKC1, PCID2, TBL2, PRPF40A, SCFD1, RBM10, NAA15, TTK, DNMBP, TRIP12, ATP2C1, SLC12A7, CPSF7, PPP6C, OSBP, PHACTR4, XPOT, ARPC1B, MIF, TMED8, SART1, SLC30A6, FERMT3, IPO9, RAN, EIF5, GARS1, CAPZA1, DDX27, UTP3, RAB18, FNBP1L, CFL1, PPME1, BUB3, RAB11FIP5, RPP30, SEC11A, RARS1, UBR4, STAT5B, ALG11, SRPK1, POLR2A, RHBDD2, PURA, PCBP2, RASA2, FERMT2, RNASEH2A, MYH10, ZFYVE9, MYO1G, EMC1, CNDP2, DPY19L1, EIF3A, ARHGAP1, STAT1, APEH, ATP1A3, ZCCHC3, ROCK2, DHX36, UBIAD1, ATP1B3, CNN2, CORO7, NOC2L, FADS1, YKT6, GSK3A, XPO7, SMARCD3, ZDHHC5, SAAL1, CUEDC2, CHMP5, TMED9, EIF5B, DPP3, SELPLG, TANK, GNPDA1, KPNA1, RGS14, ARF5, TUBB4B, NAA40, CXCR4, SEPTIN7, PEAK1, EDC3, RUFY3, CACYBP, XPO1, TRRAP, SOAT1, RUSF1, TP53RK, UBA1, IPO4, MAD2L1, GALNT7, ARFGAP1, STRN3, IKBKG, MMS19, RFC4, TULP4, PSMC6, FARSA, EXOSC8, RUNX1, ARFGAP2, RPS27L, TMEM201, LPCAT1, ARL1, RAB33B, RAB3GAP2, RASSF5, MCM3, CAPZB, ATG3, DPYSL2, MAGED2, GLOD4, EIF3C, MDC1, MAPRE1, GIT2, SLC29A1, SF3B1, MYG1, SEC63, RPL5, SLAIN2, COPA, TMEM209, SSR3, CCT3, TNFRSF8, POLR2G, MTRR, LPCAT3, ZC3H15, RAF1, CDKN2AIP, UBE3A, CPSF6, PPA1, FADS2, CSNK2A1, RPAP3, NUP153, SLC38A2, AP1G1, MAT2A, SEC23IP, ARHGAP25, VPS8, WDR75, DOK2, WDR1, PRPSAP2, ARHGEF18, KTN1, SREK1, RRP1B, HNRNPA1, PPFIBP1, ABCC1, MCM7, ZMPSTE24, RANBP1, RABGAP1, GAS7, SLC6A6, ZYX, GFPT1, GBE1, ANKFY1, LIG3, DLG1, PARVG, LMAN1, MYO18A, KCNA3, SIN3A, TOP2A, PTK2B, SRPRA, STRIP1, LMBRD2, CUL4A, RAE1, UCHL5, CHD2, FAM120A, PSMB4, SLC38A1, ELP4, CROCC, ILKAP, STAU2, RAC2, SPATA2, NBEA, TSC2, AAK1, PSMB8, ATP2B4, MAGOHB, KIF13B, HNRNPUL1, CTTN, ANKHD1, SUGP2, RAB27A, TIPRL, ENOSF1, BRIP1, VTA1, SMU1, GOLGA3, TACC3, AP2B1, ATP1A1, CD5, DDX54, VPS26A, SLC16A1, ADD3, RPL3, TKT, RD3, UFM1, HAT1, DEPDC1B, STXBP3, SKAP1, PRKAB1, TASOR, HNRNPA3, MOSPD2, ERGIC1, FAH, AGL, SRP68, PSMB3, AASDHPPT, ACTN4, STX18, FANCI, ACTR2, VARS1, HUWE1, TTI1, DDX24, SF3A3, IFIT5, ITCH, MED23, CDK5RAP3, MARS1, BCLAF1, PPP6R3, PNP, PGM2L1, SEPTIN2, STRN, TSN, INF2, STAM, RECQL, HINT1, NBN, CRACR2A, KIF5B, NBAS, USP19, CDK9, RAB11FIP2, SNAP29, PSPC1, OSCP1, NUP188, ARFIP1, GNE, PIP4K2A, IRAK1, CRLF3, CAPG, ADPGK, SBNO1, SPAG9, CTPS1, FAM171A2, DDX39A, EFTUD2, PSMD6, M6PR, ARAF, ARHGAP45, IMPDH2, BCR, ALMS1, VPS16, CLEC16A, SAR1B, ERO1A, PTPN22, MOB3A, BAG6, RAB8A, BRD4, WDR36, DNAJC7, HS2ST1, NECAP2, NONO, ATIC, BAG2, OSBPL5, RPA3, SPG21, GOLGA5, RAPGEF6, RPIA, STAMBPL1, C11orf58, SF3B6, SEL1L, TBC1D22A, ARL4D, RNPEP, PDLIM5, SMARCA4, RANGAP1, SMAP2, PREB, TIGAR, CCNB1, TRAPPC8, CIAPIN1, CHLSN, PRKAR2A, PAICS, NBEAL1, GOPC, SNRPA1, MPG, PFKL, TTC4, ATP11B, TDP1, EHBP1, AKAP13, AARS1, PSMD14, WIPI2, TASOR2, TXN, THRAP3, SORD, ARHGAP32, MCM6, ATXN10, VPS13D, SLC30A5, SEC23A, VBP1, ARCN1, SNRNP200, CDCA2, GGA3, C1orf198, EBP, CD99, EPB41L2, MTREX, SENP1, EXOC4, GIMAP1-GIMAP5, RNF34, MTMR6, NELFCD, PLCG1, TMEM106C, ATXN2L, RSPRY1, GOLGA4, PLRG1, LBR, GPATCH1, SASH3, PSMD2, SHMT1, EXOC2, AGFG1, ATP11A, ASCC3, NUP43, TNPO1, TCERG1, NEDD8, TMED2, PSMB5, NUP50, TARDBP, CRNKL1, HEMGN, CDK2, UNC13B, PA2G4, WDR7, EPHX2, PRPF3, NOP56, RNMT, HSPA4, PKM, MGA, NCK1, RABL6, SNAP47, PDCD11, CCT6A, PCYT2, SCYL1, C1orf52, ICAM2, PKN2, USP5, IFI16, NUP214, YWHAE, CMAS, TACC1, KATNAL1, GTF2A1, EPS15L1, SNX1, ADSL, TBC1D10B, DIP2B, NUP210, ACSL4, PSMC3, ILF3, NPM3, LAS1L, PGK1, SNU13, IGF2BP3, ARL3, PAK2, PIP4P1, USP11, RAB5C, GRWD1, TRIM23, IST1, SMAD2, ATP13A1, LYSMD2, TCP1, DENND11, MINK1, PRDX6, PPP4C, PPP2R5D, AGPAT1, HAUS6, DDX19A, LCP1, RPS6KC1, RCSD1, TMED7-TICAM2, TPP2, AIP, CHD1, EIF2S2, GTF3C5, CDK13, GART, WASF2, KANSL3, RPL30, SCAMP2, BABAM2, YWHAZ, PLEKHO2, YTHDF3, PPIP5K2, ZFPL1, TTC9C, LOC102724159, HLTF, IGSF8, RP2, CNST, KYAT3, CYLD, LRBA, PCBP1, RNF7, ARFIP2, VPS53, WASF1, SH3GL1, SYNJ2, UBE2J1, LYPLAL1, TXNL1, LSG1, NXF1, PREP, TSC1, ABHD17B, HACL2, NDC1, CNP, SEC61B, MARCKSL1, TRAPPC9, EXOSC4, PCNA, SHC1, RAB1B, RPLP1, SGPL1, ADNP, ATP13A3, SMCR8, MYOM2, NME2, PSMC1, CCAR2, DYNC1LI1, GMDS, RINT1, SLC9A1, SNX17, PSMD7, MPDU1, KIRREL1, STT3A, IFT25, STAG2, XRCC6, MAP1A, SPAG1, RPS7, RPN2, CHERP, DCTN4, GSPT2, INPP5B, CLGN, SEC24D, USP32, TMOD3, VAMP5, UTP6, HSD17B12, NELFE, CKAP5, SKA3, LIN54, UTS2, EIF2S3, PUM3, DBNL, TRAF3IP3, CAD, DGKZ, LSS, AMPD2, TUSC3, PPP1CA, NEDD4, MBOAT7, AP2S1, PPP3R1, ZNF638, CSTF3, PATL1, AFG2A, NSF, GRK2, TTC1, DGKA, PPP1R18, EEF1D, RUBCN, GOT1, SCRIB, HMOX2, RPS20, HSPA6, NUP35, SMPD4, COPG1, KIAA2013, MLEC, STK38, DCUN1D1, FDPS, RPS28, PKP4, PSMA1, MCM4, SYNRG, FHL1, EIF2S1, NAT10, RALGAPA1, PYCR3, RASAL3, PHKB, ARHGEF1, EIF3L, BUB1, ARPC1A, AUP1, JMJD6, PRRC1, ROCK1, KPNA4, PDAP1, PLCB1, SYNE2, SNX5, EPB41L5, RPS3, EIPR1, TMED4, LDHA, NUMB, MTMR1, RCE1, SEC24B, NHERF1, CISD2, XRCC5, GRAP2, PDCD6IP, ALG1, LAMTOR1, CORO1A, BOLA2, PGRMC2, PSMD1, CCDC124, NAE1, SIPA1L1, SLK, CHD4, MSN, PRKRA, RBBP6, RPS6KA1, RPS5, CAP1, HEATR1, ESYT2, AP3B1, SORT1, GSPT1, CASP3, NARS1, RGPD3, TLN1, MAN1B1, NCAPH, PSMA6, GOSR1, ORC3, SLC1A2, QTRT2, OSBPL8, DDHD1, GMPS, RPTOR, KCNA2, USP6NL, LPGAT1, CHMP4A, RIC8A, RNF121, CAND1, BET1L, VAPB, PLIN3, TOE1, ATL2, TBL3, LUZP1, CHMP7, CEP85, FASN, AP1B1, PICALM, NPEPPS, TPD52L2, RPL6, ACTMAP, SCYL2, NAP1L4, ANXA1, PSMC2, DIMT1, TNRC6B, EIF4E2, CTSC, SLC3A2, CARS1, PRPF8, SEC24C, PTGES3, XIAP, GOLGB1, RIC1, MVB12A, TAB1, NUP88, DDX3X, ELOC, VIPAS39, PLAA, RACK1, TMEM165, GNA13, YTHDF1, PSMC5, PASK, CORO1C, HMBOX1, TAGLN3, TBC1D15, RPS11, CPNE3, TCF12, SF3B2, SUMO2, ARHGAP15, SEPTIN6, MAPKAPK3, N4BP2, HDGF, PLEKHA5, UFL1, HSPA5, TARS1, EMC8, HDAC2, TOM1, PFN2, BET1, HTT, GANAB, USP10, ZNF598, CLASP2, HSPA8, RALBP1, STXBP5, PSME2, NUP93, LRRC40, HNRNPM, EVL, MEPCE, JPT1, EEF1B2, DARS1, GAPVD1, GTPBP4, RAB2B, RABGAP1L, SRPRB, MOB1A, GCN1, LMO7, MOGS, ZC3H14, NCAPD2, SNRPD2, RAI1, MAP4, RSL1D1, SNRPF, RNF213, UPF1, EXOSC7, USE1, SNRNP70, HLA-A, MSTO1, IDE, SYAP1, N4BP1, GIMAP7, C2CD2L, PRKDC, CSE1L, EFHD2, BRCA1, TCF20, PSMA4, PPM1A, GNAQ, GSK3B, HMGCS1, VAMP7, PIGK, CASKIN2, CSK, THOC2, CBX3, VAPA, PSMB1, ATG2A, RABGGTA, NUP107, PECAM1, HGS, PRKAA1, PALD1, MRE11, TMEM214, GALNT2, IDI1, RCC1, ASRGL1, HNRNPF, WNK1, TEX264, PGAM1, RFC1, ACTR3, GTF3C1, PRKACA, RNF114, CDC37, SNAP23, FUBP3, SWAP70, ZW10, CNOT2, NIT2, GORASP2, GPHN, GTSE1, ARFGEF1, SNW1, CIP2A, NOL6, ATG2B, PTPN2, LDHB, STOM, LGALS9, RRM2, RAB3GAP1, PSMA3, PIK3C3, CLUH, PPP1CC, ATP2A3, SLC4A7, DOCK9, SPEN, PRRC2A, FAM8A1, OSTC, CUX1, PDS5A, SF1, RFX1, POM121, AP1S1, DOCK10, ST13, PLEKHA7, HBS1L, DRG1, FNBP1, CD3E, SRRM2, HNRNPD, DDOST, KPNA3, SMC2, RPA1, ACSL3, PRPF4, MTA1, MKI67, THUMPD3, HSPBP1, CMTR1, ARHGDIB, MAPRE2, TMX1, OCRL, PSME4, SLC39A14, KLC1, COMMD10, DHCR7, SIT1, SCYL3, HELZ, G3BP1, UBA2, RIPK1, TOP2B, RAD21, NEO1, DIDO1, UBL4A, RB1, NCOA7, PARK7, CDKAL1, RPL10A, CSNK1A1, MEN1, EIF6, ABI1, AHCY, SYPL1, SPNS1, UFSP2, DYNC1I2, NCBP1, CHORDC1, TFRC, KARS1, DDX47, GPS1, ATP11C, SAR1A, VAV1, ERGIC2, PPP1R15B, PGM2, ARFGAP3, NDRG3, YEATS2, WDR20, RAB9A, DNAJA2, ICAM3, RPRD2, CCDC43, CCT4, CANX, QARS1, RBM25, SQLE, AHSA1, PIK3C2A, CLCN3, EXOSC10, SLC19A1, FHOD1, TUBB6, PSMC4, CDC45, DCAKD, UBR5, GNAS, UBASH3A, COLGALT1, MAVS, NF2, ACP1, SPN, TMEM87A, LCLAT1, SAFB2, CHMP2B, GALNT1, SSH2, NIFK, PGLS, UBAC2, EIF3H, SIGMAR1, PES1, PCNP, CLTC, USP24, RICTOR, RSBN1L, CAMSAP1, OAS2, EPHX1, DHX16, MAPKAP1, DRG2, DIAPH1, TRAPPC12, NCAPG2, TAGLN2, KIAA0319L, APOBR, VEZT, ANO6, CLCN7, TMX2, RAB14, YTHDF2, KPNB1, POLR2B, GTF2I, NAPG, FGD3, UBAP1, GAK, CLIC4, DDX46, NOL11, CCT2, STIP1, ARF1, ANXA6, CHAMP1, PCM1, RALGAPB, RPL23, NUP62, LSM2, DYNLL1, CFAP20, EIF4A1, NUP98, PSIP1, IRAK4, BPNT1, SATB1, EPRS1, RPL21, ACTN1, OSBPL11, KIDINS220, TMEM97, ZDHHC20, OXSR1, VPS13C, PRIM1, PDLIM7, SMS, FLOT2, ADA, SLC35E1, EIF4A2, MDN1, GRAMD4, EBAG9, GPAT4, NOC4L, ACTR10, DOCK2, DCTN1, RPS15A, TELO2, EIF3G, AHCYL1, FUT8, DDX1, ABHD13, SRM, RNH1, NBEAL2, PHIP, HNRNPA0, RPLP0, ZC3HAV1L, BCL2, NEDD1, SPTLC2, DOCK7, LRRC59, SPART, CEP97, LYPLA2, ARHGDIA, UBE2O, PPP4R3A, VPS35, PRMT5, DNAJB1, EIF3I, AVL9, STX5, BZW2, PAFAH1B1, DNAJC13, NSFL1C, MYO1B, ADAR, BORCS6, SEC22B, AFDN, PLK1, IMPA1, JMY, USP9X, ZDHHC18, PSMD13, RANBP2, NCEH1, NAP1L1, NPC1, DDX21, HARS1, MARK2, CCDC138, RFTN1, NOP58, DYNC1H1, CHTF18, RAP2B, EPS15, COPS5, MAPK1, BOD1L1, BIRC6, ITGB2, CHAF1A, EIF4G2, FSCN1, EEF1A1, TMED5, MCM5, FRYL, LNPEP, FXR1, SARS1, TUBA1C, PRR12, ARFGEF2, KHDRBS1, GMIP, CYP20A1, FAF1, CCAR1, HSP90AB1, NUDT21, TTLL12, ERCC6L, TPM3, BIN2, MARK3, STX10, NUDC, ARHGAP27, RHOA, UTP15, FAM111A, ADH5, CCT7, KDM3B, CUL4B, PPP1CB, STK39, IQGAP1, TFG, PDCD6, BTF3, POLR1G, GRIPAP1, RPS6KA5, EIF3E, CNOT11, ECHDC1, CNOT1, HNRNPK, ABR, PPP3CB, PFKP, KIAA1549, CEP350, ACIN1, DDX6, SEPTIN1, TMED10, RPS6KA3, ARPC3, MICAL1, RAB35, PSME1, EIF3B, SCD, UNC45A, SPTBN1, BCAP31, SRRM1, NUP85, XPO5, TM9SF3, PPP6R1, PGD, NEK9, ARPC5, ITGAL, CUL3, DNTT, YWHAQ, DENND6A, SLC1A4, VIM, NUP58, ZNF281, NEMF, API5, SRPK2, DHX29, USO1, HSPH1, PARP1, NANP, GNAI2, RPL4, KCNAB2, UPF2, CAMLG, RUVBL2, REPS1, CLPTM1, USP8, ENSA, SLC20A2, GNL3, ELMOD2, RBBP7, SRP72, SMARCA5, VPS13A, LPP, EMC4, PARG, BPTF, ABCF1, ERAP1, GLRX3, RABL3, CPSF1, ORC5, PSMD12, STMN1, PTPA, PFN1, GPATCH4, CD7, SLC35G3, CERT1, ZFYVE1, GRK3, AGTPBP1, NOP2, ZC3H11A, FLNB, BMP2K, CCDC47, PARD3, TOLLIP, RTRAF, WDR18, XXYLT1, DVL2, ANP32D, RER1, CC2D1B, LYAR, NISCH, RRP12, TWF2, SCAMP1, PRKCB, ENO1, TAF6, NAA30, KANK2, USP39, DCP1A, TMX3, EIF2A, RUVBL1, CAPZA2, CNNM3, PNO1, JAM3, CD82, STAT3, CD3D, GBF1, DHX9, SNRPB, ARHGAP35, CC2D1A, UACA, SH3KBP1, SNX27, RAB2A, THEMIS, TTF2, NUP205, WASHC5, RIF1, CBL, EXOSC9, IGBP1, UBA5, AGAP2, STX12, ARHGAP30, MOV10, USP47, LIMD2, WDR12, APEX1, STING1, TBK1, SCD5, SORL1, CD247, NUDCD2, ABHD12, FLNA, ARF6, LMAN2, TXNRD1, ALOX12B, TRAT1, DNM1L, ZNF207, RBM17, RCC2, XRN2, POP4, SAFB, AKAP11, WDHD1, ZNF148, ALDH3A2, SNRPC, TNRC6A, MYBBP1A, RDH11, NMT1, NUCLEOLIN, COTL1, YIF1B, TAOK3, XRN1, DDB1, RPL12, TTN, NF1, WASHC2A, PARP16, NPC2, LZIC, DUT, ITSN2, HELLS, STRN4, GYS1, SEPTIN9, ATP6V0A2, GNL1, C2CD5, COG1, BYSL, SEC11C, EIF3D, CSDE1, STIM1, IP6K1, TBC1D5, TUBGCP4, SIGIRR, CD2AP, ELP1, SMG7, VPS33B, NUP155, KIF16B, PTK7, ACOT7, CCNT1, TAF15, AP4E1, PDXDC1, TNPO3, ELOA, YTHDC2, TMX4, SNX2, EIF4A3, FUBP1, BRCA2, EIF3F, SLC1A5, ARAP2, TOP1, RRP7A, PLEKHA2, RAB7A, ETF1, INPP4A, FRG1, IPO7, CDV3, HSP90AA1, BRAF, WDR43, PSMD3, TAB3, ANKRD17, POLR2M, MON2, PDS5B, YLPM1, DOK1, PLXNA3, AP3S1, SYNGR2, EP400, PPAT, RAB11B, AHCTF1, ESYT1, ORAI1, AKAP10, ANKS6, SSRP1, RETREG2, AHNAK, SUN1, RPS14, UBR1, GDI1, SGTA, OLA1, DAD1, RAC1, DHRS7, SF3B3, LDAH, PRIM2, MAPK9, TRIP13, PRKAG1, SRSF11, PTPN6, SON, ANKLE2, TOR1AIP1, CDC42, LCK, STAT2, GIT1, NIP7, SIRT2, PSAT1, CCDC88C, LZTS1, RHOG, USP7, HIF1AN, FKBP15, DDT, ITGA4, NCLN, CYBC1, CRYBG1, XPNPEP1, PTPN1, PARP10, TAP1, GOLT1B, STT3B, UBXN4, WARS1, NOL10, TUBGCP2, DGKB, PSD4, LRP6, EPB41, CTNNBL1, PACC1, HSPA1L, PPP6R2, ITPR1, MPP1, DAGLB, CSNK2B, TMEM263, ABCE1, TALDO1, ACTN3, CCT8, TRAM1, NUDT1, ATP2A2, ATG4B, FKBP5, UBAP2L, PTBP1, ARID1A, IPO11, PRDX2, TMEM222, SMG9, NOMO2, CEP43, BZW1, EMD, EIF4B, LMTK2, RPS21, CDCA3, CDK5, SLC12A2, NUP160, NCOR1, WWOX, PSME3IP1, CYRIB, BSG, GALE, PALM2AKAP2, NCKAP1L, WDR44, ADD1, EMC3, ITPR2, MGAT4A, SEC24A, CEP152, XAB2, TRIM25, YARS1, FLII, DHX37, PFAS, SUGT1, GSR, TBC1D22B, UGGT1, BLTP3B, SEC61A1, FAF2, ZDHHC13, AAAS, APBB1IP, MTOR, RAB21, PTAR1, MDH1, RPSA, KDSR, SRP54, EIF4H, ASPRV1, PIGU, DNAJC9, LRRFIP1, KDM1A, HSD17B11, TBC1D2B, IGF2R, JAKMIP1, NCK2, ARRB2, SRA1, RTN3, GLO1, COPG2, ATL3, ZAP70, UBLCP1, ILF2, MED15, NCAPD3, ISOC1, GEN1, WIPF1, CDS2, ARL13B, IARS1, VPS25, TAF1, ARL6IP5, PRDX3, ELMO1, HNRNPC, RETREG3, ARHGEF6, TMCO1, STK4, USP16, MAPK3, RBM14, JPT2, GLUL, NCAPG, KAT7, ZFYVE16, SLC10A7, IPO5, TUBB, ACLY, EIF4E, FAM114A2, MAPT, NR3C1, RPN1, GNAI3
Column: media-5.xlsx-Sheet1_DEPs_N_term_vs_Con-DEA_for_Kv1_3_N-terminal_enriched_vs_Control_samples

Genes (1284): DEPDC1B, EFHD2, PUF60, GCLC, LDAH, CPNE3, SORD, CNOT1, PEBP1, CARS1, PABPC1, CIP2A, MOB3A, ANO6, ABL2, RAB14, GIT1, ABHD17B, TUBGCP2, CAPZB, RNF121, MAPRE1, CYFIP2, IPO5, RPL10A, ANKHD1, CIT, TM9SF2, PKN1, ORC5, BORCS6, NF2, SQSTM1, EIF3B, WARS1, WDR36, NIP7, PDS5A, RAP2B, MPG, GAK, UBAP2L, EIF3L, LAMTOR1, MAP1A, PSMD6, SCAMP3, STRAP, CAPZA1, SCAMP1, SCAMP2, NAA15, XAB2, TMEM263, CORO7, DOCK10, NAE1, BPTF, GPATCH4, ANXA1, CLINT1, RAE1, KDM3B, ZC3HAV1, COPS3, ABCF1, CLASP2, SNAP29, PARD3, TNRC6A, DNTT, FADS1, MAPT, ZDHHC20, FLOT2, EPRS1, CHMP2B, MOB1A, GIMAP7, NUDT21, THOC2, CDCA3, PSMC1, GGA3, GOPC, BOLA2, AHCY, IRAK1, ASPRV1, SEC23A, ZDHHC5, KIF11, RCE1, ARFGEF2, PKN2, BET1L, ARHGAP4, LMNB1, WWOX, TCP1, METTL21A, LCP2, AGL, GLRX3, COPB1, SWAP70, POM121, MRE11, USP42, ABR, CNOT2, TUBA1A, VAMP7, NBEAL2, CCDC43, VAPA, SYPL1, ACAT2, RALGAPA1, RIPK1, LPXN, SHC1, NIT2, RUFY1, SLC35E1, PDLIM1, EIF4B, POLR2B, GNL1, KIDINS220, NEMF, SAR1B, ARFGEF1, PSMC2, LEMD3, LSS, DENND6A, SPART, MAN1B1, TMED4, DIP2B, KYAT3, MTMR6, CHMP7, CAPN1, ELP1, STMN1, NSFL1C, PIK3R4, RAB2A, LYSMD2, TIPRL, RIC8A, LSM14B, C1orf52, MMS19, SEC23IP, SLC1A4, NEK9, VPS16, FNBP1L, EMD, SLC9A1, SNRNP200, HELLS, TOM1, FXR1, IARS1, RABGAP1, PDAP1, PPP3R1, MYO1B, PLEKHA5, AHSA1, CRACR2A, LCK, DRG1, PRRC2C, GEN1, BRD4, RINT1, GIMAP1-GIMAP5, KPNB1, SENP1, CPSF7, ARPC5, DENND11, RANBP1, U2SURP, PSMA6, CAP1, SON, TKT, HEG1, FMNL1, WDR43, MON2, IFIT5, PSMD7, ASCC3, SLC12A7, MADD, RRP1B, XRCC5, ROCK1, DDX47, PTPN22, UNC13B, STAMBP, USP8, TNFRSF8, ANKLE2, POLR2G, CD99, PSAT1, TEX264, CYLD, ATG2B, ARRB2, ARF1, NHERF1, GNAI2, CC2D1A, FIP1L1, TOE1, BMP2K, KCNAB2, G3BP1, SMC6, LSG1, GTF3C5, SF3B3, MAGED2, MAVS, SEC23B, XPO7, DHX37, GTSE1, UBASH3A, ITGA4, DDX3X, VTA1, NUP160, BUB1, SNX17, CARMIL2, MOV10, RFC1, DNAJC13, ARFIP2, RPGR, BUB3, RARS1, NUP42, GRIPAP1, TAB3, ZNF207, MAP4, CUX1, MTOR, TNRC6B, GALNT1, MARCKSL1, ERGIC2, MIOS, TRIM25, TBC1D22B, APBB1IP, INCENP, TCOF1, PRPF8, SCYL3, TMEM165, RAN, CRLF3, KCNA2, SYNJ2, LBR, SEC16A, RUVBL1, IPO7, NMT1, N4BP1, PRKDC, TM9SF4, CDV3, IQGAP1, SREK1, ARHGAP25, PHIP, SMARCA4, LRRFIP1, LMO7, HCLS1, ZDHHC13, LIMD1, KPNA3, ALMS1, PNO1, SLC30A7, SPG21, CEP97, KIAA1549, ATG4B, OLA1, NAP1L4, DNAJB1, NEK1, POGZ, ABI1, BAG2, POLR1G, ATP6V0A1, TAGLN3, AGFG1, NUMB, DOCK7, CSTF3, AP3D1, UTP20, DDX24, CNNM3, MARF1, ACOT7, PPP2R2A, PPIP5K2, AP2S1, SCYL1, PRKAB1, CERT1, ACTMAP, SIRT2, WIPF1, ARHGEF6, MED23, VCP, GAS7, ETNK1, NCAPG, TARDBP, RRM2, UBLCP1, CXCR4, ACSL4, TXNL1, PARG, TCF12, POLR2A, C11orf58, EDC3, MSN, YKT6, PACC1, SMCHD1, ARF5, PAK4, RALGAPB, BCR, FHL1, CDK6, JPT2, RPS6KA1, PLXNA3, HSPA4, GTF3C1, ERCC6L, PTAR1, CHTF18, MYO1G, NUMBL, CD7, SPTAN1, EIF3A, FERMT3, IRAK4, DCPH1, NOMO2, SCPEP1, NAP1L1, EIF2A, UTP6, SRPRA, FAH, CROCC, SF3B1, USP15, ARAF, CD5, CLEC16A, FHOD1, DCTN1, PRIM2, UBA5, YWHAB, SRRM2, DDX6, DPP3, KLC1, TMED8, DHX16, NUP62, ADD1, PIP4P1, PEAK1, LRP6, LARP1, PYCR3, IPO11, RPP30, WASHC5, FAM114A2, RAB1B, GAPDH, FLOT1, AP1M1, IPO8, SNAP47, UFD1, RASA3, PDLIM7, SMS, SLC29A1, USP9X, SH3KBP1, WDR3, WASHC2A, EIF2S1, HGS, GNPDA1, WDR12, STX10, SMU1, EPB41, EXOC4, SEPTIN6, SLC30A5, FAM120A, RBBP6, PIP4K2A, CAPG, RASA2, ANKRD27, CHMP4A, CDC42, DLG1, DDB1, BICD1, ATP11A, HSP90AB1, M6PR, RPTOR, RANBP2, SEPTIN2, FRYL, RBM14, MARK3, ABCC1, ATG2A, HSPA6, CHD2, MTDH, OCRL, PLAA, TMEM201, RNASEH2B, GOLGA3, PLEKHA2, NONO, HAUS6, EXOC7, NUDCD2, C1orf198, ACBD3, NDRG3, PTPN11, CC2D1B, CCDC117, NECAP2, PDLIM5, ARL13B, SAAL1, TANC2, CKAP5, PPME1, CCT8, XPOT, TPD52L2, CIAPIN1, SEC24C, RAB27A, ATP11C, JAKMIP1, WIPI2, DBNL, RPS6KC1, EXOSC4, ITGB2, NBEAL1, ENOSF1, EEF1B2, FERMT2, COPB2, SPAG9, ADD3, MVB12A, PPP1R18, ADRM1, RAB6A, XIAP, EXOC2, EHBP1L1, FDPS, APOBR, MTMR1, HMBOX1, DOCK2, CD247, PARK7, PARP1, DOK1, PALM2AKAP2, UBE2O, EMC8, AP4E1, IST1, CNN2, RABL3, RPRD2, CDCA2, CLUH, SMG9, ATP2B4, SPATA2, GOSR1, MAN1A2, PRR12, PLEKHO2, INF2, NELFCD, NUP133, RAF1, EPB41L5, STAT2, SF3A3, TTF2, AKAP11, NOL11, NELFB, RAC1, NPLOC4, MDH1, EIF5B, UFSP2, TP53BP2, ZAP70, SLC12A9, GSR, EIF3H, QARS1, ITGB1, NEDD4, HUWE1, MYH10, TMOD3, CUEDC2, SH3GL1, OSBPL11, KNL1, ZFYVE1, PTPA, XRCC6, RHBDD2, SNX1, PRDX1, CLTC, ZC3HAV1L, YARS1, TDP2, RAB11FIP5, SF1, PPP4C, GNAS, RASSF5, ARAP2, NUP98, SUPT16H, KPNA4, BLTP3B, EIF3G, EVL, FANCD2, MYBBP1A, TFG, SCYL2, EPN1, BET1, ATG3, AP1G1, LUZP1, WDR7, PAFAH1B1, ERGIC1, PKP4, YEATS2, PPP1R15B, CPSF3, STAMBPL1, TMSB4X, HELZ, NANP, HSPH1, GRK3, NCKAP5L, PURA, VPS26A, SLC30A6, STIM1, TLN1, MINK1, CHMP5, RBM17, RBBP7, GPS1, MED15, EPS15, ZW10, SLC38A2, CHLSN, PARVG, ESRRG, ELOC, TAF15, DBN1, STXBP5, USP32, EPB41L1, PAICS, RABGAP1L, ICAM3, YTHDC2, TBC1D2B, PPP6R1, USP6NL, ATP2C1, GALNT2, JAM3, VIM, CCAR2, STIP1, RUFY3, CAMSAP1, TANK, PLEKHA7, ARHGAP27, BSG, PSMC3, PLCL2, THEMIS, APPL1, EPB41L2, PRRC1, CSTF2, PCNP, CDKAL1, WDR44, NUP188, TXN, NUP107, LDHA, SCRIB, EIF3F, RPAP3, SRSF11, B3GAT3, ARHGDIA, RAB11FIP1, ZNF148, NF1, SLC35G3, AMPD2, SIPA1L2, SRP54, CAND1, WDR20, CCDC138, PPP1R12A, BNIP1, HLA-A, COPG2, UCHL5, COPA, MTRR, STAM, YTHDF2, POLR2M, PIKFYVE, PRRC2A, SRP68, PLK1, TRIP12, CMTR1, EIF2S3, TMEM87A, G6PD, PTBP1, LPCAT1, RANGAP1, PPP2R5D, PRKCB, EIF5, USP47, NCK1, LYPLAL1, GNE, PI4KA, GBE1, ATP1A3, DCUN1D1, NOP2, TSC2, TRAPPC9, LIN54, DGKA, SNRPB, VPS8, EEF1D, ARHGAP30, DNMBP, ARL4D, RFTN1, MDN1, AAAS, PRKAR2A, HDGF, PAK2, MAGOHB, BRCA1, FUBP3, ARHGAP15, YWHAE, ACTN4, SORT1, TMED10, BABAM2, CFAP20, SUGP2, FUBP1, EXOSC10, ORAI1, CNP, PIK3C2A, NUP35, UTP15, UACA, OSCP1, WDR18, NFATC2, INPP5B, CEP85, SLC7A5, ANKFY1, SLC6A6, GSPT2, NUP155, PRIM1, CEP43, DOK2, SLC1A5, GPRIN1, AP1S1, REPS1, VARS1, CAMK2A, TBK1, EP400, SORL1, SEC22B, TRIM23, HCFC1, USO1, HTATSF1, RBSN, DENND1C, RTN4, NPC1, ZCCHC3, GNAQ, ARFIP1, MPP1, RAB35, GNAI3, SLC38A1, SLC30A1, AP3S1, ARHGAP39, FHIP2A, SELPLG, TBC1D5, SIN3A, ARCN1, NUMA1, CAMK4, TRAPPC8, SRA1, CUL2, TRRAP, HOOK3, CCDC88A, MICAL1, PSMD3, CCDC102A, PLIN3, DKC1, MYG1, NUDC, SEPTIN9, TPD52, LMAN2, SEC31A, VIPAS39, ARHGEF7, ARID1A, IGBP1, LZTS1, RBM25, SUGT1, UPF2, TSN, UBR4, MAPRE2, SASH3, CMAS, CBL, CUTA, GLO1, SEC24D, BRAF, AASDHPPT, KANK2, SYNRG, GDI2, ANKRD17, PCCA, MYH9, DDX21, SLC7A1, BCL2, FAM171A2, RASAL3, TM9SF3, STX5, AMOT, SLC3A2, PRMT5, SEC22A, BUB1B, DAGLB, GRAP2, ZFYVE9, TACC1, AP3B1, USP10, RUNX1, CDC37, TAGLN2, UBAP2, LMAN1, CLCN7, ATP13A3, FLNA, COPZ1, DEF6, GPATCH1, FNBP1, CYRIB, NPEPPS, FADS2, CSK, CHD4, GBF1, NEO1, LPP, PSME4, NUP214, ITCH, CNDP2, LASP1, PARP10, ATP5F1B, LDHB, ELOA, PIK3C2B, XXYLT1, NBEA, SNW1, SMCR8, IDI1, SLC12A2, DDHD1, GIT2, GAPVD1, ARFGAP2, PSME3IP1, TBCE, GOLGA4, PRAG1, RNH1, NCAPG2, TBC1D10B, SNX3, DYNC1LI1, NOL10, CPSF1, STRN, SPRR1A, PDCD6IP, PSMD1, PDXDC1, LCP1, STAT1, ZFYVE16, CAPZA2, MIS18A, MARK2, ATP6V0A2, VPS33B, EIF4G2, NUP50, SEC24B, AAK1, UNC45A, SIPA1L3, EIF4G1, FARSA, CSE1L, GLIPR2, PGD, MAPKAP1, NOP14, BYSL, LNPEP, RSBN1L, LZIC, PNP, GNA13, ARFGAP3, DIAPH1, ARPC2, DCP1A, ARHGAP32, GOLGB1, COG1, CASKIN2, NCK2, PSMC5, NCOA7, LNPK, VPS37A, RAB3GAP1, ABCF2, STAT3, IFI16, LOC102724159, CDK5RAP3, SAFB, PECAM1, SSH2, DTX1, ADH5, RAB8A, RCC2, JPT1, RPL30, SYAP1, ARHGAP1, ADSL, SNX2, DVL2, OSBP, TMED9, NT5C2, KCNA3, NME2, MPZL1, NOP58, VAMP5, CACYBP, PSD4, ASRGL1, FYB1, USP24, EPS15L1, SMG7, ARHGEF18, PPP3CB, CPD, TTC1, SLC20A1, NOC2L, VPS13A, RPS27L, CHMP4B, SNRPC, IMPDH2, ELP4, RNF214, RNASEH2A, TOLLIP, FASN, CD2AP, CTSA, CDKN2AIP, GEMIN5, IMPA1, FER, ARHGDIB, CEP170, SNRPF, SPEN, EXOSC9, VPS13C, AFDN, RER1, TBC1D15, RGS14, ARFGAP1, BRCC3, PLCG1, UBAP1, SCD5, ROCK2, AAR2, ANAPC1, PFDN2, NUP88, SNX5, PPIG, PPP6R3, UBE3A, LMTK2, PATL1, SLC19A1, RAB3GAP2, SLC39A14, RGPD3, STX7, MACF1, ENSA, YTHDF3, CCDC124, SLC4A7, SNAP23, SIPA1L1, PTPRK, STX12, RPL12, MYH14, RAB9A, DRG2, SMARCA5, CHORDC1, XRN1, GTF2A1, IGF2R, MYOM2, GSK3A, TOP2B, RAB11FIP2, RAPGEF6, TMX2, NCOR1, PPP6R2, PPM1A, GRK2, AHCTF1, STAG2, XRN2, PALD1, FUT8, RICTOR, NEDD8, CSNK1A1, PLCB1, GGA1, BIN2, TUSC3, IPO9, CCT5, LRP8, STOM, CHD1, COMMD10, MIF, PRKACA, CTTN, ISOC1, EEF1G, NBN, ORC3, ANKS1A, ZDHHC18, LLGL1, SKAP1, SUMO2, ITGAL, SF3B6, TULP4, AHNAK, TARS1, STAU2, GSK3B, SPAG1, SMAP2, ACTR2, USP7, CCDC88C, ZYX, KIRREL1, VBP1, CSNK2B, RGS12, SRPK1, PPA1, IGF2BP1, SLC2A1, CORO1C, RSPRY1, SPNS1, RCSD1, CRNKL1, TBC1D10A, JMY, ANKS6, SHTN1, SLAIN2, NUP58, ETF1, STARD3, ATP11B, PPAT, NUP93, TFRC, ARHGAP45, SEPTIN7, DNMT1, SNX6, ZC3H14, PGM2, GOLGA5, DOCK9, RABL6, SEC24A, TTK, ARHGAP35, CLCN3, LYPLA2, FLNB, VAT1, TPP2, GORASP2, RESF1, PSMB5, USP14, HMGCS1, AGAP2, NEDD1, AHCYL1, EIF3J, RUBCN, CNOT12, VCPIP1, CUL4B, MSTO1, YTHDF1, SBF1, XPO1, USP5, HBS1L, HSPA8, PLRG1, KIF5B, PTK7, EIF4H, CCNB1, PARP16, HSP90AA1, STK4, VPS53, DYNC1I2, PCBP2, GSPT1, TOP2A, DCTN4, PCBP1, ALOX12B, SNRPD2, FAM135A, SKA3, CISD2, CRYBG1, RHEB, ICAM2, SPN, FOXK1, NUDT5, DGKB, ADA, NISCH, MAD2L1, ZNF281, RPS3, DYNC1H1, FKBP15, PTK2B, PSMD2, ITSN2, SLC16A1, MAT2A, UPF1, SCFD1, EIF3C, YIPF5, EIF3E, ZC3H15, CHAF1A, CUL3, NUP153, PPP1CC, STRN3, COPS5, PHACTR4, ATXN2L, SSRP1, CEP350, PPFIBP1, AP2B1, POP4, ERBIN, OSBPL5, MGAT2, VPS35, KIF16B, SIGIRR, PGLS, FSCN1, TRAPPC12, PCID2, HEATR1, TBC1D22A, CD2, TSC1, YIF1B, AKAP10, EIF3I, SPTBN1, SNRPA1, BPNT1, AFG2A, LRBA, ST13, UBXN4, SLK, EHBP1, AKAP13, STK38, RNPEP, METTL16, GPI, TRAT1, NIFK, TAB1, CCZ1, SLC20A2, DDX19A, PICALM, TWF2, ARPC1B, MGA, UTP3, PRPF3, RTRAF, MEN1, DDT, EHD1
Column: media-5.xlsx-Sheet2_DEPs_C_term_vs_Con-DEA_for_Kv1_3_C-terminal_enriched_vs_Control_samples

Paper: PMC11760797 (part 2 of 6)
